Paper: PMC9194886
Source: Rummagene, which extracts columns of genes from supplementary tables. Genes are given as human symbols even where the study used another organism, and not in the table's order.

Column: 41270_2022_Article_173.nxml--Construct
Caption: and Cronbach’s α exceeded the recommended 0.6 level for each construct (Nunnally and Bernstein 199**4**)  Discriminant validity of constructsBTSPPPRELCSPERPVLOY
Genes (5): CS, BTN1A1, PER1, TFF2, REL
